Paper: PMC11783799
Source: Rummagene, which extracts columns of genes from supplementary tables. Genes are given as human symbols even where the study used another organism, and not in the table's order.

Column: 12987_2024_Article_614.nxml-Table_2-PCD_gene
Genes (7): DNAH5 CCDC40 DNAAF3 DNAH11 RSPH4A DNAAF2 HYDIN

Column: 12987_2024_614_MOESM2_ESM.xlsx-Full_Data-Gene
Genes (14): DNAAF11 DNAAF4 DNAH11 HYDIN RSPH4A DNAAF19 DNAH5 CCDC40 DNAAF2 DNAI1 CCDC39 CCNO DNAAF3 CFAP300

Column: 12987_2024_614_MOESM3_ESM.docx-0-Genetic_subgroupa
Genes (11): DNAH11 CCNO CCDC40 CCDC39 RSPH4A DNAAF4 DNAH5 DNAAF2 DNAI1 HYDIN DNAAF3
